Source: Rummagene, which extracts columns of genes from supplementary tables. Genes are given as human symbols even where the study used another organism, and not in the table's order.

Genes (10): CA5A PRL WNT4 SOX9 BBIP1 DMRT1 PTP4A3 PKM FREM1 ALDOC
Column: animals-12-03186.pdf-0-Unnamed_0

Genes (7): BBIP1 SOX9 CA5A ALDOC FREM1 DMRT1 PKM
Column: animals-12-03186.pdf-4-WNT4

Paper: PMC9686823
